Paper: PMC12061508
Gene lists read by software from the paper's tables and supplementary files (Rummagene). Names were converted to human gene symbols, whatever the organism studied; row order is not kept.

Column: circrep-7-359-s001.pdf-1-Unnamed_0
Genes (5): VPS29, HMCES, FBXO8, SDHAF3, CMC2
